Paper: PMC11872483
Gene lists read by software from the paper's tables and supplementary files (Rummagene). Names were converted to human gene symbols, whatever the organism studied; row order is not kept.

Column: mmc1.docx-0-Gene
Genes (79): ACVR1B ACVR1C AKT1 ATF4 AXIN2 BMP4 CBX7 CDX1 CDX2 CTCF CTF1 CTNNB1 CTNND1 DNMT3A DPPA4 DUSP6 DUSP9 DVL1 E2F1 ESRRB EZH2 FGF2 FGF4 FGFR1 FNIP1 FNIP2 FRS2 GATA6 GBX2 GRB2 GSK3B HRAS KLF2 KLF4 KLF5 LEF1 LIF MAP2K7 MAPK1 MAPK3 MBD3 MYC MYCN NANOG NODAL NR6A1 OSM OTX2 PIK3CD PIM1 PIM3 POU5F1 PRDM14 RAF1 RIF1 SALL4 SFRP2 SMAD1 SMAD2 SMAD3 SMAD4 SOX17 SOX2 STAT3 TBX3 TCF3 TCL1A TCL1B TET2 TFCP2L1 TFE3 TGFB1 TGFBR1 TGFBR2 THAP11 WNT11 WNT3A ZFP42 ZFX

Column: mmc1.docx-1-Gene
Genes (13): CLDN11 DKK1 DPPA4 FBLN5 KCNK2 MYCN NANOG POU5F1 SALL4 SFRP2 SOX2 TMEM119 ZFP42
